Paper: PMC8019861
Source: Rummagene, which extracts columns of genes from supplementary tables. Genes are given as human symbols even where the study used another organism, and not in the table's order.

Column: ijpr-19-121.nxml--Unnamed_0
Caption: proteins obtained by this approach. Potential drugs and their protein targets are presented in **Table 2**  The list of potential drugs and their targets extracted from PBMCs and pancreatic β-cells QQPPI networksPBMCsABL1ERBB2MYCPancreatic β-cellsFN1CFTRIKBKENFKB1NFKB2PIK3R1RAC1RELASRCHSP90AB1ESR1
Genes (14): ABL1, CFTR, ERBB2, ESR1, FN1, HSP90AB1, IKBKE, MYC, NFKB1, NFKB2, PIK3R1, RAC1, RELA, SRC
